Gene lists read by software from the paper's tables and supplementary files (Rummagene). Names were converted to human gene symbols, whatever the organism studied; row order is not kept.

Genes (7): BMI1 CXCL12 ICAM1 PAPPA PTEN SLC23A2 ZMPSTE24
Column: v1.xml-Table_1-Target_Gene_s

Paper: PMC6998035
